Source: Rummagene, which extracts columns of genes from supplementary tables. Genes are given as human symbols even where the study used another organism, and not in the table's order.

Genes (22): RPS14, SOX13, CCDC88A, ACTN1, NDFIP1, EPHA4, NAP1L3, THRB, EYA1, UQCRH, SESN3, RAB3A, AGRN, CAMKK2, RAPGEF2, TNFSF14, SYP, PATE2, PEBP1, PTPRT, MLXIPL, C12orf57
Column: 41467_2020_17051_MOESM8_ESM.xlsx-Sheet1-Unnamed_246
Caption: of cell-type maps in the human cortex, we compiled cell-specific gene sets (N = **5**)  Supplementary Data 5

Genes (19): SLC22A17, UNC13A, GNAL, ABLIM3, ZMAT4, TRIM62, CAMK2G, PKNOX2, ATP6AP1, PAK1, CACNG8, MPHOSPH8, ARHGAP44, SLFN12, ARF3, SLC25A43, GLUL, DDX24, GM2A
Column: 41467_2020_17051_MOESM8_ESM.xlsx-Sheet1-Unnamed_247
Caption: of cell-type maps in the human cortex, we compiled cell-specific gene sets (N = **5**)  Supplementary Data 5

Genes (20): FHOD3, TPI1, ELAVL4, MINK1, PPP1R15A, RPS19, SFMBT2, RPL8, PHYHIP, SYNGR1, SYBU, TAB3, GPER1, RPS6KC1, PTBP2, SALL2, SYN2, MAST4, OSBPL3, ADD2
Column: 41467_2020_17051_MOESM8_ESM.xlsx-Sheet1-Unnamed_248
Caption: of cell-type maps in the human cortex, we compiled cell-specific gene sets (N = **5**)  Supplementary Data 5

Genes (16): CTSL, ZKSCAN2, GLS, RNF11, GLRA3, SPAAR, RAC1, GGA3, TENM4, ZNF221, ATP6V0A1, EIF1, RPL38, RANBP17, SLC12A5, BCL11A
Column: 41467_2020_17051_MOESM8_ESM.xlsx-Sheet1-Unnamed_249
Caption: of cell-type maps in the human cortex, we compiled cell-specific gene sets (N = **5**)  Supplementary Data 5

Genes (14): LRRTM3, UBB, MORF4L2, XK, GAP43, R3HDM1, ZNF91, RPH3A, RPL35, ESCO1, DYNLL1, CKAP2L, SYBU, CERS1
Column: 41467_2020_17051_MOESM8_ESM.xlsx-Sheet1-Unnamed_250
Caption: of cell-type maps in the human cortex, we compiled cell-specific gene sets (N = **5**)  Supplementary Data 5

Genes (19): VWDE, KCNB2, P4HA2, KIF3A, WDR17, TSPYL4, KIF5A, ATP1A1, RPL3, BTBD16, TLR4, ANP32B, FAM133A, FOCAD, USP22, FBXL5, NWD2, PDK4, PLOD1
Column: 41467_2020_17051_MOESM8_ESM.xlsx-Sheet1-Unnamed_251
Caption: of cell-type maps in the human cortex, we compiled cell-specific gene sets (N = **5**)  Supplementary Data 5

Genes (18): CNOT1, SDCBP, CDH4, DLGAP1, EPB41L1, FRY, SUSD4, ADAM22, HNRNPK, RPS14, RAC1, ZNF671, RPS23, ATAD2, RIMS2, SYT11, MT3, GLS
Column: 41467_2020_17051_MOESM8_ESM.xlsx-Sheet1-Unnamed_252
Caption: of cell-type maps in the human cortex, we compiled cell-specific gene sets (N = **5**)  Supplementary Data 5

Genes (18): RAB6B, ATP6V1A, TPPP, JUNB, FBXO2, THRB, YWHAB, NPTX1, RPL38, FMN2, ENC1, APP, STRBP, POU2F2, ABCA7, CAPN13, PCDH9, PML
Column: 41467_2020_17051_MOESM8_ESM.xlsx-Sheet1-Unnamed_253
Caption: of cell-type maps in the human cortex, we compiled cell-specific gene sets (N = **5**)  Supplementary Data 5

Genes (15): RASGRF1, NEDD9, ANKRD30BL, CA11, GLS, EPB41L2, SLC45A3, CAP2, PFKM, CSRNP3, TEAD2, DOP1A, NME1, PSMB8, TRIM44
Column: 41467_2020_17051_MOESM8_ESM.xlsx-Sheet1-Unnamed_254
Caption: of cell-type maps in the human cortex, we compiled cell-specific gene sets (N = **5**)  Supplementary Data 5

Genes (17): ITM2B, TOMM20, TMEM108, EEPD1, PALB2, CSNK1G3, PIK3R1, SATB2, CCDC3, FGD6, REPS1, SLC25A12, EXOC6, CFL1, ARHGAP44, GABRA2, PTP4A2
Column: 41467_2020_17051_MOESM8_ESM.xlsx-Sheet1-Unnamed_255
Caption: of cell-type maps in the human cortex, we compiled cell-specific gene sets (N = **5**)  Supplementary Data 5

Genes (18): GSTP1, SNRPN, NEFL, SLC43A2, SYNGR1, GPR171, PHLDB1, RNF187, ATP6V1B2, CHD5, ENTREP2, FAM81A, ABLIM2, CPNE2, DCLK2, TXNIP, RPL15, LDHB
Column: 41467_2020_17051_MOESM8_ESM.xlsx-Sheet1-Unnamed_256
Caption: of cell-type maps in the human cortex, we compiled cell-specific gene sets (N = **5**)  Supplementary Data 5

Genes (19): LCMT1, GJA4, DKK3, TSHZ1, MYO16, SLC4A10, TOM1L2, TPM4, ZC3H13, TFDP2, GABRG2, DGKI, GAP43, UTP15, HSPH1, RPS8, ANKRD44, PDZRN4, CHSY3
Column: 41467_2020_17051_MOESM8_ESM.xlsx-Sheet1-Unnamed_257
Caption: of cell-type maps in the human cortex, we compiled cell-specific gene sets (N = **5**)  Supplementary Data 5

Genes (19): PCNX2, BIRC3, SOX2, TOX3, KIF1A, ENOX2, PLXNA2, GRK3, CD300LB, APOBEC3D, FHL1, PMP22, CTSB, SKP1, RNF11, TTC39B, SCN3A, GRIN1, RPS2
Column: 41467_2020_17051_MOESM8_ESM.xlsx-Sheet1-Unnamed_258
Caption: of cell-type maps in the human cortex, we compiled cell-specific gene sets (N = **5**)  Supplementary Data 5

Genes (20): PAK3, SCARB2, PPFIA2, PPP2R2C, ATP2B3, AOAH, SARAF, RPL13A, SNTB1, SATB2, NRSN1, NEDD4L, SRI, ENDOD1, AKR1E2, TERF2IP, CDKL5, TBC1D14, SLC25A14, GRIN1
Column: 41467_2020_17051_MOESM8_ESM.xlsx-Sheet1-Unnamed_259
Caption: of cell-type maps in the human cortex, we compiled cell-specific gene sets (N = **5**)  Supplementary Data 5

Genes (16): CDK14, CABP1, RNF149, KIFC2, ITM2B, NDFIP2, SMYD3, NCDN, STMN1, PCDH11X, ZNF483, SVIL, MAP4K4, MFSD6, PPP6C, TET1
Column: 41467_2020_17051_MOESM8_ESM.xlsx-Sheet1-Unnamed_260
Caption: of cell-type maps in the human cortex, we compiled cell-specific gene sets (N = **5**)  Supplementary Data 5

Genes (17): SCAMP5, RBM17, SLC35A3, ZMYM1, DEAF1, MOCS1, ELAVL4, BEX4, ZFYVE16, AMPH, SLC24A4, MICAL2, OCIAD1, DGKA, SLC2A10, SGCD, HOMER1
Column: 41467_2020_17051_MOESM8_ESM.xlsx-Sheet1-Unnamed_261
Caption: of cell-type maps in the human cortex, we compiled cell-specific gene sets (N = **5**)  Supplementary Data 5

Genes (15): DAAM1, PFDN5, PTPRG, LONRF2, PRICKLE1, WIPI1, DDX24, KCNA2, ACY3, SGMS2, DZANK1, SUOX, SPOCK2, PDZRN3, PABPC4L
Column: 41467_2020_17051_MOESM8_ESM.xlsx-Sheet1-Unnamed_262
Caption: of cell-type maps in the human cortex, we compiled cell-specific gene sets (N = **5**)  Supplementary Data 5

Genes (17): LDHB, AGTPBP1, ZFAND5, FEZ1, TMSB10, SNX33, UTRN, RPS5, PTPN5, RGS4, SAMD12, EPB41L1, FAM13B, GRM3, BEX1, PDE8B, HACD2
Column: 41467_2020_17051_MOESM8_ESM.xlsx-Sheet1-Unnamed_263
Caption: of cell-type maps in the human cortex, we compiled cell-specific gene sets (N = **5**)  Supplementary Data 5

Genes (15): SLFN12L, SLC17A7, MDH1, RPL3, PRKAR1B, PARM1, CDK5R1, ADIPOR2, SOBP, CCDC160, ASTN1, HLF, PABIR3, IL17D, FRAS1
Column: 41467_2020_17051_MOESM8_ESM.xlsx-Sheet1-Unnamed_264
Caption: of cell-type maps in the human cortex, we compiled cell-specific gene sets (N = **5**)  Supplementary Data 5

Genes (17): CYRIA, ABLIM2, BEX2, LAMA4, YWHAH, DNM1, ATP6V0B, SCAMP5, STAT3, ANGPTL4, TAGAP, HS3ST5, FMN2, CCDC30, AGMO, PDE4A, PRMT8
Column: 41467_2020_17051_MOESM8_ESM.xlsx-Sheet1-Unnamed_265
Caption: of cell-type maps in the human cortex, we compiled cell-specific gene sets (N = **5**)  Supplementary Data 5

Genes (17): ZBTB21, FAIM2, CASP8AP2, PYGM, SP8, BEST3, PKNOX2, PRKAR2B, TRIB3, VPS13D, MAPK1, COX6C, CHGB, MYO1C, DLGAP2, ESYT2, TLN2
Column: 41467_2020_17051_MOESM8_ESM.xlsx-Sheet1-Unnamed_266
Caption: of cell-type maps in the human cortex, we compiled cell-specific gene sets (N = **5**)  Supplementary Data 5

Genes (18): STRBP, TRMT13, HSPB3, SNED1, NOL4, ARHGAP15, PSME1, NEK10, SYT13, BRINP2, NSG2, EFHC1, COLGALT2, RPS16, SCAI, PREPL, FAM185A, SKP1
Column: 41467_2020_17051_MOESM8_ESM.xlsx-Sheet1-Unnamed_267
Caption: of cell-type maps in the human cortex, we compiled cell-specific gene sets (N = **5**)  Supplementary Data 5

Genes (17): EIF1, CIT, SIRPA, FJX1, TPI1, SEZ6L2, NYNRIN, BHLHE41, FAM81A, STMN1, STMN3, PLEKHB2, GPR85, BEX1, ZNF576, GRIN1, PRR13
Column: 41467_2020_17051_MOESM8_ESM.xlsx-Sheet1-Unnamed_268
Caption: of cell-type maps in the human cortex, we compiled cell-specific gene sets (N = **5**)  Supplementary Data 5

Genes (18): RAB6B, CD226, CAMK1D, ATP13A5, LAYN, LRRC8B, SLF1, DGKI, DNMBP, DCAF6, GPR108, PCDHB4, MPPED1, STEAP2, RPS9, UQCRH, TP63, KIAA1549L
Column: 41467_2020_17051_MOESM8_ESM.xlsx-Sheet1-Unnamed_269
Caption: of cell-type maps in the human cortex, we compiled cell-specific gene sets (N = **5**)  Supplementary Data 5

Genes (19): ASAP2, SLC46A1, SCN1A, ARPC1B, RAPGEF4, ATP1B1, SNX27, ELMOD1, SH2D5, TSPYL4, NHERF2, SLC12A5, PTPRN, DCLK2, BTN3A3, ITGB1, CYP2R1, FHOD3, TASP1
Column: 41467_2020_17051_MOESM8_ESM.xlsx-Sheet1-Unnamed_270
Caption: of cell-type maps in the human cortex, we compiled cell-specific gene sets (N = **5**)  Supplementary Data 5

Genes (18): FHOD3, ZNF827, HENMT1, SLC44A5, DCXR, SCG5, CAMKV, DLGAP2, TRERF1, GSTO2, NEK10, PACRG, SPART, TAP1, ARHGEF3, CYRIA, PFN1, CNTN3
Column: 41467_2020_17051_MOESM8_ESM.xlsx-Sheet1-Unnamed_271
Caption: of cell-type maps in the human cortex, we compiled cell-specific gene sets (N = **5**)  Supplementary Data 5

Genes (19): ELMOD1, EPHA4, CADM3, EFNA5, STK33, CORO2A, ENPEP, CDH18, RNASEH2A, CPD, DCUN1D1, RFFL, WASF1, TRIM56, RASGEF1B, RUNDC3A, MLLT3, SUSD4, KIAA0930
Column: 41467_2020_17051_MOESM8_ESM.xlsx-Sheet1-Unnamed_272
Caption: of cell-type maps in the human cortex, we compiled cell-specific gene sets (N = **5**)  Supplementary Data 5

Genes (17): COXFA4, NIN, NSG2, PHTF1, RPL18, ZBTB16, PLVAP, JMJD7-PLA2G4B, CUBN, ARHGAP26, IQCN, KIF1A, ARNT2, SEC24C, TXLNA, SNCB, USP11
Column: 41467_2020_17051_MOESM8_ESM.xlsx-Sheet1-Unnamed_273
Caption: of cell-type maps in the human cortex, we compiled cell-specific gene sets (N = **5**)  Supplementary Data 5

Genes (17): MAP1LC3A, TTLL11, ZNF804B, MORF4L1, GPX1, LARP1B, NPAS3, CASP1, IGFBP7, TRIM37, LRRC8B, CAMK2A, RTF1, OPTN, RPLP1, SFT2D1, PRR16
Column: 41467_2020_17051_MOESM8_ESM.xlsx-Sheet1-Unnamed_274
Caption: of cell-type maps in the human cortex, we compiled cell-specific gene sets (N = **5**)  Supplementary Data 5

Genes (19): PPP2R2C, RNF20, ZNF823, BDP1, TESPA1, BMERB1, MEX3C, MMUT, FLRT2, ST8SIA1, ZNF365, NES, PGM2, LAMP5, TUBB2A, ATP8A2, TJP1, IDH2, RANBP17
Column: 41467_2020_17051_MOESM8_ESM.xlsx-Sheet1-Unnamed_275
Caption: of cell-type maps in the human cortex, we compiled cell-specific gene sets (N = **5**)  Supplementary Data 5

Genes (18): USP32, ITPR1, TP53BP2, MEF2C, SVOP, ZFAND5, GLRB, TCEAL2, ZNF442, SLCO2A1, LPXN, GLCCI1, CPEB3, CACNG8, PPFIA2, BCL11A, POMP, NHERF1
Column: 41467_2020_17051_MOESM8_ESM.xlsx-Sheet1-Unnamed_276
Caption: of cell-type maps in the human cortex, we compiled cell-specific gene sets (N = **5**)  Supplementary Data 5

Genes (15): ACTG1, CACNG3, TRAF6, ME1, PDZRN3, NUDT2, UNC79, YWHAG, MYH10, CSF3, SHANK3, TAGLN3, GUCY1A2, VAMP8, EREG
Column: 41467_2020_17051_MOESM8_ESM.xlsx-Sheet1-Unnamed_277
Caption: of cell-type maps in the human cortex, we compiled cell-specific gene sets (N = **5**)  Supplementary Data 5

Genes (14): BMP6, ARPP19, PRICKLE2, THY1, CCDC30, RNF157, SLC5A4, TUBA4A, SIK1, PCDH11Y, PGM3, EGR3, RPS12, G3BP2
Column: 41467_2020_17051_MOESM8_ESM.xlsx-Sheet1-Unnamed_278
Caption: of cell-type maps in the human cortex, we compiled cell-specific gene sets (N = **5**)  Supplementary Data 5

Genes (14): CRACDL, HRNR, TLN1, SCAI, COCH, TSPYL4, ADK, PLXNB1, DMBT1, STXBP5, PDZRN3, NDE1, TERF2IP, MARVELD2
Column: 41467_2020_17051_MOESM8_ESM.xlsx-Sheet1-Unnamed_279
Caption: of cell-type maps in the human cortex, we compiled cell-specific gene sets (N = **5**)  Supplementary Data 5

Genes (17): C1QTNF1, NPAP1, NT5DC2, ABCA2, DPF2, ROCK2, NISCH, KCTD21, PDZRN3, MCF2L2, YWHAH, PNMA2, BCO1, TMEM160, CFL1, VAMP2, LAMA5
Column: 41467_2020_17051_MOESM8_ESM.xlsx-Sheet1-Unnamed_280
Caption: of cell-type maps in the human cortex, we compiled cell-specific gene sets (N = **5**)  Supplementary Data 5

Genes (17): RABGAP1, SLC22A17, PPP1R9A, PPP1R10, KCNA1, CNTNAP3, SHANK2, SERF2, LMTK2, PLXNA4, RCOR1, EPHA5, UBXN11, CX3CL1, TJAP1, WBP2, TTC39C
Column: 41467_2020_17051_MOESM8_ESM.xlsx-Sheet1-Unnamed_281
Caption: of cell-type maps in the human cortex, we compiled cell-specific gene sets (N = **5**)  Supplementary Data 5

Genes (17): MCM7, RNF144B, GOLGA8A, GPRIN3, ATP6V0A1, MZT1, OLFM3, CCDC136, GNB1, STRBP, QKI, SMAGP, SLC35H1, NCALD, MT-ND4, DLG3, INPP5F
Column: 41467_2020_17051_MOESM8_ESM.xlsx-Sheet1-Unnamed_282
Caption: of cell-type maps in the human cortex, we compiled cell-specific gene sets (N = **5**)  Supplementary Data 5

Genes (14): ELMOD1, PSME2, KSR2, SLC25A12, BTBD8, GALR1, TMEM131, MUSK, FEZF2, SYNJ1, PECAM1, SCN3A, SRGAP2B, NXPH2
Column: 41467_2020_17051_MOESM8_ESM.xlsx-Sheet1-Unnamed_283
Caption: of cell-type maps in the human cortex, we compiled cell-specific gene sets (N = **5**)  Supplementary Data 5

Genes (16): MORF4L2, OPTN, IFT27, ASIC2, COX6C, SNRK, KCNJ6, FZD3, DGKB, CORO1A, PPP2R5C, ABHD6, RGS7, COX4I2, ATP6V0E1, KCNQ2
Column: 41467_2020_17051_MOESM8_ESM.xlsx-Sheet1-Unnamed_284
Caption: of cell-type maps in the human cortex, we compiled cell-specific gene sets (N = **5**)  Supplementary Data 5

Genes (13): CSMD3, PTPRN, AMPH, NSF, CAVIN4, GPC1, GFOD1, GTF2E2, CAP1, GRIP2, KCNA2, SUGP2, SLC18B1
Column: 41467_2020_17051_MOESM8_ESM.xlsx-Sheet1-Unnamed_285
Caption: of cell-type maps in the human cortex, we compiled cell-specific gene sets (N = **5**)  Supplementary Data 5

Genes (17): PRSS23, FBXL16, PGM2L1, NPTX1, MR1, RPL37A, GREM2, SIGLEC10, PAK1, FHIT, SLIT1, FAM184A, DGKZ, VRK2, SLC23A2, ICA1L, HPN
Column: 41467_2020_17051_MOESM8_ESM.xlsx-Sheet1-Unnamed_286
Caption: of cell-type maps in the human cortex, we compiled cell-specific gene sets (N = **5**)  Supplementary Data 5

Genes (12): CHN2, VGLL4, SLC39A13, NETO1, RCAN2, EPHA5, VPS13A, TDRD9, ZNF717, UCHL1, CDH8, SLCO1A2
Column: 41467_2020_17051_MOESM8_ESM.xlsx-Sheet1-Unnamed_287
Caption: of cell-type maps in the human cortex, we compiled cell-specific gene sets (N = **5**)  Supplementary Data 5

Genes (16): CAMK2G, LONRF2, AREL1, THYN1, ENTREP2, SERPINI1, CDC14B, ST8SIA3, CDC42EP1, CACNA1C, S100A6, SPSB2, ORAI3, FZD8, CAMK2N1, DZIP3
Column: 41467_2020_17051_MOESM8_ESM.xlsx-Sheet1-Unnamed_288
Caption: of cell-type maps in the human cortex, we compiled cell-specific gene sets (N = **5**)  Supplementary Data 5

Genes (19): LRRC43, TSPYL1, ZNF239, CHADL, ALDH1A2, RPS14, KIFAP3, ITM2B, SLC12A5, SCG5, BHMT2, TACC1, AFMID, GCNT1, WASF2, NSG1, MGST3, HK2, HERC2
Column: 41467_2020_17051_MOESM8_ESM.xlsx-Sheet1-Unnamed_289
Caption: of cell-type maps in the human cortex, we compiled cell-specific gene sets (N = **5**)  Supplementary Data 5

Genes (16): ATP5F1B, TPM3, SULT4A1, MYLK2, KCNB2, APBB1, RAB6B, TMEM9, ADAM17, KCNQ2, DTNA, MAP7D2, CRACDL, SYNE4, CRISPLD2, RTN4
Column: 41467_2020_17051_MOESM8_ESM.xlsx-Sheet1-Unnamed_290
Caption: of cell-type maps in the human cortex, we compiled cell-specific gene sets (N = **5**)  Supplementary Data 5

Genes (16): C1R, SLC12A5, NAPB, RBM47, NECTIN2, TMEM232, TRIM37, NOL4, TARBP1, MEIS2, RPS4X, YIPF1, EIF1, ZNF506, YWHAG, PHYHIP
Column: 41467_2020_17051_MOESM8_ESM.xlsx-Sheet1-Unnamed_291
Caption: of cell-type maps in the human cortex, we compiled cell-specific gene sets (N = **5**)  Supplementary Data 5

Genes (15): ANKRD36B, GLI2, TLK1, INPP1, RPL31, KCNT1, RPS20, EML6, PRKAR1B, ZNF365, SCRN1, SYDE1, SLC26A8, DGKZ, DKK3
Column: 41467_2020_17051_MOESM8_ESM.xlsx-Sheet1-Unnamed_292
Caption: of cell-type maps in the human cortex, we compiled cell-specific gene sets (N = **5**)  Supplementary Data 5

Genes (13): CCDC184, CCL20, FRMD3, NPTXR, ZCCHC8, PGBD5, EEF1A2, MORF4L1, ERMP1, COPS7B, CELF5, KCNB1, TARBP1
Column: 41467_2020_17051_MOESM8_ESM.xlsx-Sheet1-Unnamed_293
Caption: of cell-type maps in the human cortex, we compiled cell-specific gene sets (N = **5**)  Supplementary Data 5

Genes (13): NOTCH2, GNB5, ST8SIA5, EYA4, SPDL1, PRKAR1A, EID1, VAMP4, POMP, CEMIP2, FKBP9, EPHA2, SV2A
Column: 41467_2020_17051_MOESM8_ESM.xlsx-Sheet1-Unnamed_294
Caption: of cell-type maps in the human cortex, we compiled cell-specific gene sets (N = **5**)  Supplementary Data 5

Genes (13): ZBTB16, TMCC3, TCEAL2, FHOD3, ANKRD17, SVEP1, RPL32, TOMM20, PARVB, GABBR1, DYNC2H1, ATP6V1B2, NHLH2
Column: 41467_2020_17051_MOESM8_ESM.xlsx-Sheet1-Unnamed_295
Caption: of cell-type maps in the human cortex, we compiled cell-specific gene sets (N = **5**)  Supplementary Data 5

Genes (10): MGLL, NEK3, SPSB1, HPRT1, ATP6V1A, RAD9A, GOLGA8A, PLXNA4, PRICKLE1, SHANK3
Column: 41467_2020_17051_MOESM8_ESM.xlsx-Sheet1-Unnamed_296
Caption: of cell-type maps in the human cortex, we compiled cell-specific gene sets (N = **5**)  Supplementary Data 5

Genes (11): RPLP2, RPS6KC1, FAIM2, TMEM52B, CDC50A, DCLK1, PLEKHA6, KLHL32, NDUFAF6, GPRASP3, TMEM132B
Column: 41467_2020_17051_MOESM8_ESM.xlsx-Sheet1-Unnamed_297
Caption: of cell-type maps in the human cortex, we compiled cell-specific gene sets (N = **5**)  Supplementary Data 5

Genes (14): EFNB3, RAC1, RSRP1, PDS5B, RAB13, HPS3, FRK, ENSA, MTURN, SNRPF, CD46, OAS2, DGKZ, ARHGAP32
Column: 41467_2020_17051_MOESM8_ESM.xlsx-Sheet1-Unnamed_298
Caption: of cell-type maps in the human cortex, we compiled cell-specific gene sets (N = **5**)  Supplementary Data 5

Genes (15): PLXNA4, GAP43, RPL23, DOK6, KL, BMP2, CNTF, NR0B1, ESR1, PLD3, MTMR1, BICDL1, KIFC2, MAGI3, FMN1
Column: 41467_2020_17051_MOESM8_ESM.xlsx-Sheet1-Unnamed_299
Caption: of cell-type maps in the human cortex, we compiled cell-specific gene sets (N = **5**)  Supplementary Data 5

Genes (13): GRINA, KIF5A, TMEM72, NEURL1B, SCG2, ZNF175, ATP5F1B, CACNG8, PKNOX2, TMEM139, ZEB1, ATP5MK, PRRX1
Column: 41467_2020_17051_MOESM8_ESM.xlsx-Sheet1-Unnamed_300
Caption: of cell-type maps in the human cortex, we compiled cell-specific gene sets (N = **5**)  Supplementary Data 5

Genes (13): SEZ6L2, LSR, RPL38, ELAVL4, PDZRN3, RPL19, NETO1, PLEKHB1, TMEM178B, SORCS3, ABLIM2, LIN54, LST1
Column: 41467_2020_17051_MOESM8_ESM.xlsx-Sheet1-Unnamed_301
Caption: of cell-type maps in the human cortex, we compiled cell-specific gene sets (N = **5**)  Supplementary Data 5

Genes (12): KIFC2, ADCY1, DNAAF1, ATP5F1E, UNC80, HEBP2, GOLGA8B, SERINC1, NFYB, CAMK2B, ARHGEF4, REEP5
Column: 41467_2020_17051_MOESM8_ESM.xlsx-Sheet1-Unnamed_302
Caption: of cell-type maps in the human cortex, we compiled cell-specific gene sets (N = **5**)  Supplementary Data 5

Genes (11): FCHO1, CALM3, SOD1, OSM, NME9, KIFAP3, SERPINH1, PPP3CB, RUNDC3A, ZFAND5, CDC42EP2
Column: 41467_2020_17051_MOESM8_ESM.xlsx-Sheet1-Unnamed_303
Caption: of cell-type maps in the human cortex, we compiled cell-specific gene sets (N = **5**)  Supplementary Data 5

Genes (12): SHC2, ATP6V1B2, PCDHGA2, CYP2E1, PCDH11Y, ANTXR2, TOMM20, DKK3, CACNA2D3, POLR2L, TSPAN15, ATP5ME
Column: 41467_2020_17051_MOESM8_ESM.xlsx-Sheet1-Unnamed_304
Caption: of cell-type maps in the human cortex, we compiled cell-specific gene sets (N = **5**)  Supplementary Data 5

Genes (10): GLUD2, FOXO4, STX11, SHC3, RPS14, RIMKLA, RPL3, PRKAR1A, GLS, WEE1
Column: 41467_2020_17051_MOESM8_ESM.xlsx-Sheet1-Unnamed_305
Caption: of cell-type maps in the human cortex, we compiled cell-specific gene sets (N = **5**)  Supplementary Data 5

Genes (10): CHD5, RPL31, AMZ2, FAM168B, SLC35F3, GPHN, RAC1, ZFP3, PAQR5, CAPG
Column: 41467_2020_17051_MOESM8_ESM.xlsx-Sheet1-Unnamed_306
Caption: of cell-type maps in the human cortex, we compiled cell-specific gene sets (N = **5**)  Supplementary Data 5

Genes (11): RNF170, MYH10, ANKRD45, KCNT1, TOLLIP, NENF, GDI1, TERF2IP, MVP, RASSF2, CYTL1
Column: 41467_2020_17051_MOESM8_ESM.xlsx-Sheet1-Unnamed_307
Caption: of cell-type maps in the human cortex, we compiled cell-specific gene sets (N = **5**)  Supplementary Data 5

Genes (11): HES4, LDLRAP1, CACNG8, KCNB1, MASP1, BRD2, SYT5, PTPN3, FZD3, TMEM151A, SCARB1
Column: 41467_2020_17051_MOESM8_ESM.xlsx-Sheet1-Unnamed_308
Caption: of cell-type maps in the human cortex, we compiled cell-specific gene sets (N = **5**)  Supplementary Data 5

Genes (11): ETV5, ZDHHC20, PTPRN2, RPS8, OXTR, GLS, HNRNPA2B1, UBC, UNC13C, IGF1R, CAPNS2
Column: 41467_2020_17051_MOESM8_ESM.xlsx-Sheet1-Unnamed_309
Caption: of cell-type maps in the human cortex, we compiled cell-specific gene sets (N = **5**)  Supplementary Data 5

Genes (11): RNF130, KIAA0319, RTTN, ANO5, GPR22, KLF2, HOMER1, CDC37, PNMA3, TAFA1, CES1
Column: 41467_2020_17051_MOESM8_ESM.xlsx-Sheet1-Unnamed_310
Caption: of cell-type maps in the human cortex, we compiled cell-specific gene sets (N = **5**)  Supplementary Data 5

Genes (9): NAP1L2, RAB7B, ANK3, CADPS, ANPEP, SCN11A, KIFAP3, UQCRH, PRPSAP1
Column: 41467_2020_17051_MOESM8_ESM.xlsx-Sheet1-Unnamed_311
Caption: of cell-type maps in the human cortex, we compiled cell-specific gene sets (N = **5**)  Supplementary Data 5

Genes (8): GZF1, MANBAL, SLC16A3, DYNLL2, CDKL5, COPRS, FGGY, HSBP1L1
Column: 41467_2020_17051_MOESM8_ESM.xlsx-Sheet1-Unnamed_312
Caption: of cell-type maps in the human cortex, we compiled cell-specific gene sets (N = **5**)  Supplementary Data 5

Genes (10): THBS3, SLC6A17, SLC22A2, HSPA12A, FGF12, TUBB2A, RSAD2, ATP8A1, ACTG1, CYFIP1
Column: 41467_2020_17051_MOESM8_ESM.xlsx-Sheet1-Unnamed_313
Caption: of cell-type maps in the human cortex, we compiled cell-specific gene sets (N = **5**)  Supplementary Data 5

Genes (11): DICER1, UBE2E3, TMEM132D, INSR, CLCN3, LY86, SST, APLP2, HINT1, SYCP2, RNF152
Column: 41467_2020_17051_MOESM8_ESM.xlsx-Sheet1-Unnamed_314
Caption: of cell-type maps in the human cortex, we compiled cell-specific gene sets (N = **5**)  Supplementary Data 5

Genes (8): PCYOX1L, IGFBP1, NDFIP2, CFL1, NCKAP1, BEX2, YPEL2, PCDHGB1
Column: 41467_2020_17051_MOESM8_ESM.xlsx-Sheet1-Unnamed_315
Caption: of cell-type maps in the human cortex, we compiled cell-specific gene sets (N = **5**)  Supplementary Data 5

Genes (9): CREG2, NKD1, PTMS, KIFC2, NACC2, MORF4L2, SPOCK2, MIPEP, NKAIN1
Column: 41467_2020_17051_MOESM8_ESM.xlsx-Sheet1-Unnamed_316
Caption: of cell-type maps in the human cortex, we compiled cell-specific gene sets (N = **5**)  Supplementary Data 5

Genes (12): FURIN, MDM2, SIK3, HARS1, PIR, CARD6, HSPH1, PNPLA7, ITGAE, SNU13, SLC1A6, CPNE4
Column: 41467_2020_17051_MOESM8_ESM.xlsx-Sheet1-Unnamed_317
Caption: of cell-type maps in the human cortex, we compiled cell-specific gene sets (N = **5**)  Supplementary Data 5

Genes (10): CDKL2, OSBPL2, YPEL3, URI1, PHF10, PRKAR1A, TRIM71, CUEDC1, ABR, IFI35
Column: 41467_2020_17051_MOESM8_ESM.xlsx-Sheet1-Unnamed_318
Caption: of cell-type maps in the human cortex, we compiled cell-specific gene sets (N = **5**)  Supplementary Data 5

Genes (13): CAPNS1, PDIK1L, SCRG1, TMEM35A, ATP5F1A, NCBP2AS2, SLC20A2, ITPKB, FMNL1, UBC, KIF1C, MORF4L1, GATAD2A
Column: 41467_2020_17051_MOESM8_ESM.xlsx-Sheet1-Unnamed_319
Caption: of cell-type maps in the human cortex, we compiled cell-specific gene sets (N = **5**)  Supplementary Data 5

Genes (11): CBLN3, KAZN, CCDC25, DYNLL2, PDCD4, ANGPT2, PPP2R1A, PEX11A, MTMR2, LONRF2, TGFBR3
Column: 41467_2020_17051_MOESM8_ESM.xlsx-Sheet1-Unnamed_320
Caption: of cell-type maps in the human cortex, we compiled cell-specific gene sets (N = **5**)  Supplementary Data 5

Genes (10): CALCR, TCFL5, SOCS2, YWHAZ, PCNA, EIF4G2, ATL1, SCN1B, TFAP2C, MUL1
Column: 41467_2020_17051_MOESM8_ESM.xlsx-Sheet1-Unnamed_321
Caption: of cell-type maps in the human cortex, we compiled cell-specific gene sets (N = **5**)  Supplementary Data 5

Genes (10): GOLIM4, RAB3A, RIN3, KIRREL1, NKAIN2, BCL7B, KLHL14, CRYZ, GPR176, PPP3CB
Column: 41467_2020_17051_MOESM8_ESM.xlsx-Sheet1-Unnamed_322
Caption: of cell-type maps in the human cortex, we compiled cell-specific gene sets (N = **5**)  Supplementary Data 5

Genes (12): SRSF5, OSBPL3, LANCL2, CNKSR3, MYL6B, ELMOD1, STMN3, OTUD7B, TUBB, NPFFR1, ARHGAP10, GAL3ST4
Column: 41467_2020_17051_MOESM8_ESM.xlsx-Sheet1-Unnamed_323
Caption: of cell-type maps in the human cortex, we compiled cell-specific gene sets (N = **5**)  Supplementary Data 5

Genes (11): TSPAN9, CLDN12, DIPK1A, PTPN20, WSCD2, SEC14L2, MLKL, PKD1, ATP6V1B2, CCDC121, SKP1
Column: 41467_2020_17051_MOESM8_ESM.xlsx-Sheet1-Unnamed_324
Caption: of cell-type maps in the human cortex, we compiled cell-specific gene sets (N = **5**)  Supplementary Data 5

Genes (9): FRMPD2, ADA, APBA2, SYT15, PGK1, ATP6V0A1, HMGB1, OCIAD1, MAGEL2
Column: 41467_2020_17051_MOESM8_ESM.xlsx-Sheet1-Unnamed_325
Caption: of cell-type maps in the human cortex, we compiled cell-specific gene sets (N = **5**)  Supplementary Data 5

Genes (8): PREPL, ARAP3, BSN, PTPN2, DNAJC21, IGF1, POPDC3, ATP13A3
Column: 41467_2020_17051_MOESM8_ESM.xlsx-Sheet1-Unnamed_326
Caption: of cell-type maps in the human cortex, we compiled cell-specific gene sets (N = **5**)  Supplementary Data 5

Genes (12): WARS1, ELL2, RPL23, SENP2, PCDH19, TBX2, ASRGL1, WWP1, DSTN, EFNA5, ATP5F1B, NAP1L1
Column: 41467_2020_17051_MOESM8_ESM.xlsx-Sheet1-Unnamed_327
Caption: of cell-type maps in the human cortex, we compiled cell-specific gene sets (N = **5**)  Supplementary Data 5

Genes (9): COX7A1, HRK, TSPYL4, USP15, BMPR2, CXCL3, PTPN5, CAP2, ATP6V0B
Column: 41467_2020_17051_MOESM8_ESM.xlsx-Sheet1-Unnamed_328
Caption: of cell-type maps in the human cortex, we compiled cell-specific gene sets (N = **5**)  Supplementary Data 5

Genes (10): SH3D19, RARRES2, USP22, PNMA2, NREP, RPL34, ARX, CLTC, SYPL2, TIPE3
Column: 41467_2020_17051_MOESM8_ESM.xlsx-Sheet1-Unnamed_329
Caption: of cell-type maps in the human cortex, we compiled cell-specific gene sets (N = **5**)  Supplementary Data 5

Genes (10): KIAA2012, SERPINB6, EEF2, NPL, NEGR1, CACNG4, CNRIP1, GOLGA8B, RASIP1, CDKL5
Column: 41467_2020_17051_MOESM8_ESM.xlsx-Sheet1-Unnamed_330
Caption: of cell-type maps in the human cortex, we compiled cell-specific gene sets (N = **5**)  Supplementary Data 5

Genes (8): PDHB, CDC50A, ENTREP2, PAK5, CACNA1D, PCMT1, NUCLEOLIN, GRP
Column: 41467_2020_17051_MOESM8_ESM.xlsx-Sheet1-Unnamed_331
Caption: of cell-type maps in the human cortex, we compiled cell-specific gene sets (N = **5**)  Supplementary Data 5

Genes (9): CYB561, KIF5B, GNAZ, ECHDC2, PLXNA4, RPS6, CLEC16A, FOCAD, PRKAR1B
Column: 41467_2020_17051_MOESM8_ESM.xlsx-Sheet1-Unnamed_332
Caption: of cell-type maps in the human cortex, we compiled cell-specific gene sets (N = **5**)  Supplementary Data 5

Genes (10): RPL41, VMP1, FABP3, ZNF30, TMEM94, FMO3, CRACDL, EEF1D, NETO1, CLTA
Column: 41467_2020_17051_MOESM8_ESM.xlsx-Sheet1-Unnamed_333
Caption: of cell-type maps in the human cortex, we compiled cell-specific gene sets (N = **5**)  Supplementary Data 5

Genes (8): CYB5B, MDH1, SORT1, MT-ND3, SYT4, DSTN, DYNLL2, PTH1R
Column: 41467_2020_17051_MOESM8_ESM.xlsx-Sheet1-Unnamed_334
Caption: of cell-type maps in the human cortex, we compiled cell-specific gene sets (N = **5**)  Supplementary Data 5

Genes (10): CDK5R1, DACT2, YWHAE, SLC37A3, NPTX2, TOMM20, IQGAP1, PTPN14, NFATC4, GPR84
Column: 41467_2020_17051_MOESM8_ESM.xlsx-Sheet1-Unnamed_335
Caption: of cell-type maps in the human cortex, we compiled cell-specific gene sets (N = **5**)  Supplementary Data 5

Genes (12): NUDT3, GABRG2, PHACTR2, ZNF483, PYGO2, LDHD, ZNF81, OAZ1, SCG5, ACSM6, CD33, PPA1
Column: 41467_2020_17051_MOESM8_ESM.xlsx-Sheet1-Unnamed_336
Caption: of cell-type maps in the human cortex, we compiled cell-specific gene sets (N = **5**)  Supplementary Data 5

Genes (11): CMTM8, CHDH, CNST, DEK, YWHAH, DAB1, APBA2, CNTNAP1, NDUFS7, TMEM87A, SIGLEC9
Column: 41467_2020_17051_MOESM8_ESM.xlsx-Sheet1-Unnamed_337
Caption: of cell-type maps in the human cortex, we compiled cell-specific gene sets (N = **5**)  Supplementary Data 5

Genes (8): ARHGEF17, GET1, SLFN13, BMERB1, EIF4G2, EPN2, NBPF10, DMTN
Column: 41467_2020_17051_MOESM8_ESM.xlsx-Sheet1-Unnamed_338
Caption: of cell-type maps in the human cortex, we compiled cell-specific gene sets (N = **5**)  Supplementary Data 5

Genes (10): RACK1, NOC3L, USP11, PAFAH1B1, FCAR, OPRM1, ADD2, SUGT1, CTNNB1, PPARA
Column: 41467_2020_17051_MOESM8_ESM.xlsx-Sheet1-Unnamed_339
Caption: of cell-type maps in the human cortex, we compiled cell-specific gene sets (N = **5**)  Supplementary Data 5

Genes (9): PKHD1, PKNOX2, MAP7D2, FOXC2, SLC25A3, GDNF, FAM135B, DIAPH2, BCKDHB
Column: 41467_2020_17051_MOESM8_ESM.xlsx-Sheet1-Unnamed_340
Caption: of cell-type maps in the human cortex, we compiled cell-specific gene sets (N = **5**)  Supplementary Data 5

Paper: PMC7335069 (part 5 of 6)
